Paper: PMC11230715
Gene lists read by software from the paper's tables and supplementary files (Rummagene). Names were converted to human gene symbols, whatever the organism studied; row order is not kept.

Column: jasn-35-910.nxml-Table_2-Gene; jasn-35-910-s002.xlsx-Supplemental_Table_4-Unnamed_1
Genes (35): AGRN, APOA4, APOBEC2, CA3, CCL11, CNTFR, COPS8, CRABP2, DPT, ENTREP1, EPOR, FAM3B, FCGRT, HNF4A, IGFBP6, KITLG, KLK8, LEFTY2, LSAMP, MAP2K4, MCTS1, MIA, MYOC, NEGR1, NELL1, NTN4, PGLYRP2, PLA2G2A, PSAPL1, SERPINB13, SERPINF1, SPINK5, SPOCK2, TNC, VWC2
